Source: Rummagene, which extracts columns of genes from supplementary tables. Genes are given as human symbols even where the study used another organism, and not in the table's order.

Genes (5): MT-CO3 MT-ND1 MT-ND4 MT-ND5 MT-ND6
Column: evp055.nxml--Gene
Caption: loci were observed to suffer mutation, 6 of which were in protein-coding gene sequence (**table 1**)  Homopolymer MutationsND6ssu rRNAND1IGΨND5-1ND5COIIIND4

Paper: PMC2839355
